Paper: PMC12774563
Gene lists read by software from the paper's tables and supplementary files (Rummagene). Names were converted to human gene symbols, whatever the organism studied; row order is not kept.

Column: OncolRes-34-70542.nxml-Table_1-Gene
Genes (13): ATG5, ATG7, BECN1, BNIP3, GAPDH, MAP1LC3A, MTOR, RHEB, RPS6KA2, SQSTM1, TSC1, TSC2, ULK1
